Paper: PMC2395256
Gene lists read by software from the paper's tables and supplementary files (Rummagene). Names were converted to human gene symbols, whatever the organism studied; row order is not kept.

Column: gb-2008-9-1-r17.nxml--Unnamed_1
Caption: in monocytes, macrophages and in vitro derived GM-CSF DCs than in LN-DC subsets (Tables **10**)  Comparison of the transcriptome of human GM-CSF monocyte-derived DCs to that of blood DCsNameCLEC4ENFE2MPP1CCR1S100A9CD14TLR4FCGR2ATLR2ABHD5ATP6V1B2IER3PILRASLC11A1NINJ1SDCBPS100A8ADIPOR1MARCKSLILRB2FCHO2CSF3RC5AR1CEBPBCLEC7AYIPF4SLC31A2FLT3SH3TC1TRIT1BRI3BPPRKRAETV6TMED3BAHCC1SCARB1ARHGAP22BTBD4SLAMF8SNFTNAV1CIITAAVPI1SPINT1CSHLA-DMBMARCH1ALDH2BCL11ABTKCTSHHLA-DRB1CD74CTSZCLIC4KYNUC22orf9NFKBIEUNC93B1GIMAP4VPS37BLCKPDE3B
Genes (63): MARCHF1 CEBPB NAV1 KYNU CD14 HLA-DMB CIITA ZBTB46 S100A8 PDE3B CSF3R ALDH2 BTK FCGR2A S100A9 C5AR1 ABHD5 VPS37B CS UNC93B1 NINJ1 BATF3 HLA-DRB1 ADIPOR1 KIAA0930 BAHCC1 SLAMF8 SLC31A2 TLR4 CLIC4 CLEC7A BCL11A TLR2 SH3TC1 SDCBP CTSZ GIMAP4 BRI3BP LCK PRKRA LILRB2 CTSH AVPI1 CD74 NFE2 NFKBIE YIPF4 ARHGAP22 ATP6V1B2 PILRA SCARB1 CCR1 MARCKS FLT3 IER3 CLEC4E SLC11A1 ETV6 TRIT1 MPP1 FCHO2 TMED3 SPINT1
